Paper: PMC3479094
Source: Rummagene, which extracts columns of genes from supplementary tables. Genes are given as human symbols even where the study used another organism, and not in the table's order.

Column: pone.0047185.s002.doc-0-Gene
Caption: Gy and allowed to distinguish between the group of severely radiosensitive and non-radiosensitive patients (**tables S1**)  Radiation-induced mRNA expression changes in genes differentially regulated in radiosensitive versus normally reacting patients: 21 genes down-regulated by irradiation in radiosensitive but not in normally reacting patients. Blood samples from 12 radiosensitive and 12 matched normally reacting patients were analysed. Selection criteria were a radiation-induced fold change >50% and an adjusted P value <0.025 in at least one group.(DOC)  Click here for additional data file
Genes (21): AP3M2, ARHGEF6, BIN1, BTK, CCND3, CORO1A, E2F5, ESYT1, FLOT2, GGA2, HLA-DMB, IL16, INPP5D, ITGB7, OSBPL10, PRKCB, SH2D3C, SPON1, SSH2, SUN2, TMEM204

Column: pone.0047185.s003.doc-0-Gene
Caption: allowed to distinguish between the group of severely radiosensitive and non-radiosensitive patients (tables S1, **S2**)  Radiation-induced mRNA expression changes in genes differentially regulated in radiosensitive versus normally reacting patients: 16 genes down-regulated by irradiation in normally reacting but not in radiosensitive patients. Blood samples from 12 radiosensitive and 12 matched normally reacting patients were analysed. Selection criteria were a radiation-induced fold change >50% and an adjusted P value <0.025 in at least one group.(DOC)  Click here for additional data file
Genes (15): DEF6, FCRLA, HPCAL1, LAMA5, LY9, LYL1, NMT2, PNPLA7, PTPRCAP, RNASET2, SIPA1, SLC44A2, SUSD3, VPREB3, ZNF395

Column: pone.0047185.s005.doc-0-Gene
Caption: distinguish between the group of severely radiosensitive and non-radiosensitive patients (tables S1, S2, S3, **S4**)  Radiation-induced mRNA expression changes in genes differentially regulated in radiosensitive versus normally reacting patients: 11 genes up-regulated by irradiation in radiosensitive but not in normally reacting patients. Blood samples from 12 radiosensitive and 12 matched normally reacting patients were analysed. Selection criteria were a radiation-induced fold change >50% and an adjusted P value <0.025 in at least one group.(DOC)  Click here for additional data file
Genes (11): BAX, CD40, CYB5A, EDA2R, ISCU, PLEKHG1, PLK3, POPDC2, RCN1, TMEM88, TRAF4
